Gene lists read by software from the paper's tables and supplementary files (Rummagene). Names were converted to human gene symbols, whatever the organism studied; row order is not kept.

Genes (638): TMEM106A, ZPR1, NUFIP2, H2AZ1, EPGN, DDHD2, MINDY2, EPRS1, GATD3, CYP1B1, GCN1, CERK, CTSL, WDR83, PPP1R2, MRE11, DCPH1, FOSL2, RNF14, NELFA, FYB1, MAD2L1, DIS3L2, CHAF1A, SELENOF, C6orf47, INTS14, JTB, NIBAN1, HNRNPDL, NIBAN2, WARS1, TDP1, MIER1, PRAG1, CERT1, TTF2, PLPP1, CHTOP, PIP4P2, SNX16, JPT1, CMSS1, EIPR1, CCDC85C, FZR1, SEMA3E, CCDC9, RPAP3, LOC102724594, NCBP2AS2, KBTBD7, C2CD5, ADIRF, SAP30BP, ACOT8, GID8, APH1B, SPOUT1, GDAP2, DERPC, APMAP, WDPCP, ERO1A, RAB26, PGAP6, MVB12A, DENND10, AP3M2, NAXE, ELOC, PPP1R11, RGS12, WASHC5, H1-5, LRIG3, ARL6IP4, ATP5PD, RNF19B, CFDP1, TIMMDC1, NECTIN3, MAP3K2, KPLCE, PCNX3, UTP4, PI4K2B, NARS1, CTSV, YARS1, FUNDC2, SPRR2D, H3C1, N4BP1, TRAFD1, H2BC17, MACROH2A1, DENND2B, BORCS6, HDGFL2, ABHD17A, TMEM268, AZI2, SLC49A4, TRIM13, CAVIN3, KPNA7, H3-4, UFSP2, TSSC4, PRR15, PRICKLE3, CLPB, NMNAT1, ARHGAP45, DLGAP5, SRPRA, MED7, ORC3, POLD3, ERBIN, BORCS5, PGS1, UBFD1, SURF6, KIFBP, FZD4, MED29, WASHC3, PIP4P1, PRUNE1, RILP, JPT2, PUM3, CAVIN1, DARS1, LRATD2, MED27, SKA2, MARCHF7, TMEM263, IARS1, NETO2, ADGRG1, SYNDIG1, SARS1, PRXL2A, CCAR2, MARS1, CRYBG1, UPF3B, OGA, DAPK3, RBM24, ATP5F1A, H2BC3, GINM1, YJU2, TUT7, H4C1, MED28, BAG4, ATP5MG, KBTBD2, NECTIN4, H1-2, TMEM184C, NECTIN1, CTDSP2, NACC1, CBARP, UFD1, CHEK1, ZDHHC12, PSME3IP1, ARK2N, HCAR3, RPUSD2, SEPTIN2, EIF4EBP1, SUSD6, AGO2, RO60, GPAT3, H2BC14, PTPA, CARMIL1, PRKAB2, LOC102724023, TRIR, MIB1, GTF2F2, YBX3, PCMTD1, KARS1, TCAF1, KAZALD1, NKAP, BTBD2, TFIP11, ADAM19, LARS1, RFK, ALPG, ATP5F1B, ATP5PO, IGL, NELFE, STMN3, S1PR5, H2AZ2, TAB2, SPART, MTMR4, ERG28, CBLC, PTGER3, TMEM219, AKAP8L, TJAP1, CIP2A, H2AX, INTS13, TIGAR, MFAP3, BCAR1, H1-4, LAMTOR5, ZC3H7A, TSR3, NXT1, FCF1, MED19, TXNL4A, EGLN1, H2BC15, PPP4R3B, AFF1, NFU1, TTC14, DHX35, ERI3, TMEM243, ADGRE5, CZIB, GPAT4, PTPN3, TENM4, KCTD10, TRIM59, ATP5F1D, TRIM4, JCHAIN, CEMIP, MRPL54, SELENOO, KDF1, H2BC12, RASSF7, PRRG4, BRMS1L, SLC71A2, ATP5PF, MARCHF8, TIMD4, PEX13, PPP4R3A, POLR2J3, STEEP1, ARMH3, MT-CO2, RETREG2, PLEKHH3, NUP58, RAVER1, NFIC, PLPP2, MEAK7, MED9, MEAF6, TCF25, MORF4L2, TBC1D13, TMEM45A, VPS26C, SPECC1L, SF3B6, HARS1, DBR1, TMEM248, SMIM7, NAF1, H3C15, GUCD1, CLASRP, RABL6, PCDHGB3, TCEAL4, DSCC1, GTF2E1, NAPRT, CCNB2, NAXD, LORICRIN, DUOXA1, CHEK2, VWA8, GPATCH11, MB21D2, ABHD17B, AGGF1, TENM3, CCN1, SLC16A5, TFCP2L1, ORC4, COA6, C5orf15, SCAF11, MISP, IKBKE, SLC66A1, CHCHD4, FXYD1, DNAAF5, B4GAT1, TMEM265, PHAX, VARS1, QKI, H2AC21, GPALPP1, CARS1, EAPP, CNMD, SLC6A2, OBI1, ARHGEF39, PPP1R2B, RP9, CENPB, TIMM21, TRIM44, H2BC5, RSRC1, POLR2M, ZNRD2, OARD1, INPP5K, RILPL1, TMEM185A, VPS50, PATJ, PMP2, NXT2, CYRIB, METTL26, CTU1, ISCA1, CYB561A3, SKA3, CRELD2, NUF2, NELFB, TAF5, FAM234B, RBM7, UBIAD1, CCDC9B, ACP3, H3-5, DUSP22, GTF2H4, WIPI2, AP4S1, CSTF2T, C1GALT1, H2BC9, TLE5, HACD2, CNOT9, SAPCD2, RNF113A, KLHDC4, PCDHB14, ZMIZ1, FHIP2A, SCO2, TSPAN17, ELP1, UMAD1, ADAM28, TOMM70, DCAF8, SHTN1, SLITRK5, HDHD5, RBCK1, SEMA4B, LRRC8B, ADPRS, DGKB, REEP4, H1-3, GET3, LNPK, ZNF598, PYGO2, GSDME, STING1, TSC22D4, WDR45B, ATP5F1C, HACD3, ADGRE2, HDGFL3, HGH1, DIPK2A, CFAP20, GRK2, COLGALT1, TEDC1, CEMIP2, H2BC18, PTGS2, SELENOP, TNFSF9, SPRR2B, TMEM94, DCAF11, IBSP, AARS1, MEIS2, AP1AR, DIPK1A, RTF1, RMC1, OTUD4, MT-ATP6, PTDSS2, LGALS9C, SMNDC1, GPR37, NSL1, MELTF, ESF1, DENND11, TVP23B, MIA2, KCNJ15, TSPAN2, GABPB1, SOS1, OTULIN, ZNF706, TMEM35B, CFAP36, PROSER1, RARS1, DCAF1, H2BC4, H2BC11, H1-10, MARCHF5, NTRK2, MTREX, SGMS1, NECTIN2, TXN2, SEPTIN10, RTF2, TMEM184B, LATS1, AGAP1, PRXL2B, GLB1L2, HSCB, GSKIP, NRDC, ODR4, PROSER2, MRPL35, PELI3, ADSS2, MSTO1, JMJD6, MVB12B, LHFPL6, SEPTIN11, SNX11, SLC38A7, WASHC2C, CHIC2, ILRUN, MED6, RBBP5, HELZ2, BABAM2, MORF4L1, PLPBP, USP21, CCDC97, ATG5, PCDHGA12, TARS1, MROH1, WNT10A, TRIM7, AFDN, FITM2, H3-3A, SSU72, SLC8B1, MESD, TSC22D2, RABEPK, ABHD17C, AMOTL1, SURF2, NFKBIB, PLPP3, NELFCD, MYORG, VIPAS39, SMG5, DPH2, CLUH, SZRD1, ACOT2, C15orf40, RTCB, DNMBP, H2BC26, SPPL2B, ASNSD1, DAB2IP, ZSWIM8, LRRN2, ADGRG6, PRMT7, TBC1D7, PACC1, NIFK, PTAFR, SELENOT, VPS35L, BLOC1S5, H2BC13, STK26, H2BC12L, SPATA33, C7orf25, SMG7, HNRNPLL, P3H1, EFL1, IFNAR1, BACE1, HMCES, ZDHHC8, ITPRIP, KIRREL1, HSBP1, BMP10, IBA57, HIKESHI, RACK1, RNF144B, RABEP2, MED12, POLR2J2, SEPTIN9, DDIT4, KYAT3, RMDN1, CETN1, MYDGF, PYCR3, CDK8, GJB4, ALG11, ATP5ME, H2AC1, WASHC4, CNOT11, MTMR6, CMC2, EAF2, HAUS3, CAPN15, PBDC1, ACKR3, GPR82, C1orf116, RAB29, ARFGAP2, HYPK, SEPTIN8, L3HYPDH, SLC35F6, GARS1, TRMT10C, KCTD9, PCDHGA11, CDKN2AIP, STX17, COA3, ATP5PB, MRGBP, EVA1B, FNIP1, RTRAF, MIS12, SEPTIN7, MDFIC, ECPAS, SQOR, SNU13, MTHFSD, ABRAXAS2, RNF24, RLIG1, IGF1, SLC6A15, NFYB, TM2D3, EAF1, H2BC21, PAK1IP1, ATG101, EEF2K, ANKMY2, FAM234A, ANAPC11, QARS1, CAMKK1, WHRN, PCYT1A
Column: 41232_2021_154_MOESM4_ESM.csv--Gene_Name
Caption: EVs [24]. The comparison against Vesiclepedia showed the identification of 698 unique proteins (Fig. **1**)  Additional file 4: Supplementary Table 1. HaCaT extracellular vesicle unique proteins identified by comparison against Vesiclepedia

Paper: PMC7852286
